Gene lists read by software from the paper's tables and supplementary files (Rummagene). Names were converted to human gene symbols, whatever the organism studied; row order is not kept.

Genes (1207): OXCT2 IDH2 PLD1 SARDH CD8B NAPRT AHCY CYP2S1 ACSM5 TPH1 GLDC PLA2G2D MTAP CCL17 PRPS1 ASMT NPR2 FOLH1 NUDT5 PDE8B PDE4A IL2 ACSM4 PLPP3 ACO2 TNFRSF18 MBOAT2 KITLG TBX21 DGKI ADCY9 CXCR1 SPTLC2 PNP PLA2G6 NUDT9 DUT AGPAT4 PLPP5 POLA2 GPX8 CD160 ALAD ADH1C BAAT PTDSS2 ITPK1 ENPP1 ALOX15 AWAT2 GPI GSTA3 SRM CKMT2 PPOX ENG ACHE PIPOX PLA2G4F AMPD1 PPAT TXNRD2 AHCYL1 CD68 COMT POLD2 UGT1A4 DBT PTGIS AMY2B DHRS9 IMPDH2 UGT1A9 PLCE1 EPRS1 AANAT SMPD2 L3HYPDH PRPS2 ACOT12 CCL26 DHRS3 GNE NT5C2 NAT2 GLS2 MLYCD PDE4D PLA2G4E IL10 ASNS GFUS PLA2G15 IL12RB2 AK2 KLRC2 GALK1 PDE6C TNFSF9 CHAC2 PIKFYVE BHMT PSTK NPR1 GPD1 COX10 ALDH2 CCL8 NAMPT GALM CD8A CD163 IL4I1 ALOX12B GLUD1 ADSL NOS3 GALE ADA2 HIBCH CD40 POLR3F SORD PKLR CSF2RA CERS5 HDC HMOX2 UGT2B7 GSR ADSS1 HLA-DMB HMBS HGD NEU1 IL5 GSTT1 RDH11 SULT2A1 BCKDHB THTPA ECHDC1 G6PD PYGL LDHD AGPAT1 SOCS3 POLR1C BDH2 CD226 TBXAS1 DHRS4L2 ACACA AGXT GDA POLE3 UCK2 MBOAT7 ACSS2 ACADM LTA4H PMM2 CSF2 LIPC MOGAT2 PAH CYP26B1 UGT1A10 DLAT CYP4A11 AGL SDR16C5 ALDH6A1 PIK3CA CEPT1 SMPD3 PDE6A ENTPD1 GPX1 SMOX CXCR4 MGAM2 HEPH ADA UGT1A7 ALLC P4HA2 PAFAH1B3 UGT2B10 ENOPH1 XCR1 PLA2G2F ALDH1B1 ADH5 CA3 ARSA CYP4F8 SYNJ1 NTPCR HAO2 PGP FOXP3 NEU3 LDHAL6B LIPT1 IL12B OPLAH GMPS UGT1A5 PRUNE1 AKR1C3 AOC1 GSTA5 CKMT1B AOX1 GSTA2 AMPD2 GNPAT GYG1 MTMR14 LPCAT4 ACOX3 UROD ACADS MINPP1 PAFAH1B2 ACACB PRTN3 GMPPA ARG2 UGT2B4 ASS1 POLR2C EPHX2 GBA1 PNLIPRP2 ADH6 PIP4K2C CAT PLCD3 CD177 UROS TNFSF4 GLYAT RDH5 BLVRB ALPG NNMT CERS6 NT5C1A SDSL LYPLA2 MDH1 PDE5A POLE4 GALT IL6 PLA2G12A GLUD2 UPB1 GPAM SUOX CYP2A6 MDH2 KYAT3 POLR1B PGM2 ADCY6 IMPA1 CCR8 AMD1 PGM2L1 EHHADH SGMS1 CES2 LPGAT1 LCLAT1 DNMT3A UGT2A3 MRI1 NME1-NME2 SAT1 INPP5K CYP2E1 CA7 TNFRSF13C PLA2G7 CAD PFKL ADH1B IFNG NUDT16 IDH1 CLEC14A BCKDHA TPMT ASAH2 GNPNAT1 INPP4B CD22 MIOX ACSM2B AK8 SYNJ2 POLR2I SEPHS1 GLB1 TYR HLCS PLAAT3 MMRN1 NAT1 CBR1 UGT1A1 HLA-DRB1 GLYCTK P4HA3 IDO1 DDC POLR3K TPK1 POLR1F CYP3A7 DBH GMPR2 APRT PAFAH1B1 UGT1A6 PDE6D ITPKC UGT2A1 DCTPP1 PLA2G4C HPRT1 CCL5 CERS2 CYP2C19 AGK GUK1 POLR2J2 PTGES PFKM DGKH PFKP B4GALT2 INPP1 LIAS GPD2 ENTPD3 IPMK TH AGXT2 GGT1 AGPAT2 ACP2 PRODH2 CSF3R GATM PDE4B POLR3C URAD ACYP2 GSTA4 CXCL1 ALDH7A1 CD19 PNLIPRP1 POLR2B TNFRSF13B NT5C1B SH2D1B PLA2G3 LIPF POLD1 DGLUCY MTM1 LCAT CYP1A1 PLB1 HLA-C CD38 CCL28 SI GZMA ETNPPL CANT1 GYS1 POLD4 GALC GADL1 HAAO CNDP2 HAO1 GSTM1 GDPD3 NT5C PDE10A NIT2 GGT7 PLPP2 PCYT2 GPX2 MMUT GOT1 ACSM2A HMGCS1 LAP3 NKG7 KMO MAT1A CKB DGKQ MGST1 HK1 ATIC ALDH3B1 AGPAT5 MGST2 KYAT1 ALDH3B2 IL23A CCL22 BCO1 INPP5A CD80 PRODH SDS PLCG2 GFPT2 NME2 MTR CNDP1 TAT ADO CDA GPX3 ADSS2 INPP5J UGT1A8 TYRP1 CBR3 DLD NME7 EPHX1 CPS1 ENTPD8 GBE1 JMJD7-PLA2G4B KDSR CCL11 FADS2 GPD1L PLA2G2E PLCH2 LPIN2 DGKB DEGS2 IL6R AMDHD2 ACER2 FTCD ENPP3 CERS1 POLR1D TPI1 CYP2C8 SIGLEC1 AHCYL2 CARNMT1 SAT2 INPP5D GMDS PLD2 SUCLG1 ISYNA1 GGCT PDXK VWF PGM3 ITPKA NT5C3A ADCY7 PGS1 RENBP GSTP1 NT5E CD70 GCLM AKR1C1 NCR3 HNMT ASPDH PLCB1 RIMKLB CYB5R1 GUCY1A2 GSTM4 LPCAT1 PLCH1 CEL PTGS2 CERK FMO4 CA8 ALDH18A1 AK9 PNPLA6 NME3 TYMS CCR3 FFAR2 XDH PI4KB BLK PYGM PLD4 ALOX12 PNPLA4 NME1 GLS ECHS1 CYB5R5 GYS2 SUCLG2 ALPP P4HA1 PCK1 TK2 AK3 ACSS1 UPRT ACAA1 PIP4K2B AMT PDE7B CDS1 ALDH4A1 GPAT4 SPTLC1 NME6 ALPI ENPP7 SMPD1 FAHD1 BDH1 CMAS CYB5R3 PDE2A PIK3C2B CSF1R BCAT2 GPT UGDH INPP5F STAP1 POLR1A CX3CR1 POLA1 ALDOC ALDH1A2 PLPP1 ELANE HEXB UGT2B17 PCCA SHMT1 UGP2 DHDH G6PC1 PDE4C PDHA2 PAPSS1 TAPBP PAFAH2 MOGAT3 PDHA1 HDDC3 GSTT2 DGKA MTMR3 UXS1 CR2 MRC1 PYGB POLR2K AKR7A2 GPX7 GSS MAOA GLA RPE65 DPYS PDE8A CHKA HLA-DRA ADCY4 LPCAT3 POLE PRIM1 ADCY5 GPX5 ASL FASLG CPOX G6PC3 NADK BTD CHKB PGLYRP1 CERS4 ENTPD6 AK6 CXCR2 GSTA1 POLR3E HLA-DPB1 MTMR2 PGD MMAB SPHK1 PYCR1 CMPK1 ACAT1 PDE1B HK2 ACOX1 PTGES2 AZIN2 HAGH COX15 DGKZ NT5C3B PNPT1 PHOSPHO2 CMPK2 CA6 CCL2 POLR2D PCK2 OAT CXCL12 CXCR3 INPP4A NME4 IMPA2 DGUOK ENTPD5 BHMT2 NOS2 PFKFB3 PLCZ1 GSTO1 CCL1 GPAT2 CP ACP5 GAA GZMH GSTM3 ICOS CSF1 AADAT PDE3A PNLIP ADH4 PDE1C CCL15 MTMR8 HLA-A NAT8 PYCR3 HAL UPP2 GSTO2 HMGCL CHIT1 TIGAR HADH UGT2B15 ZAP70 FMO5 FLT1 HMGCLL1 LRTOMT UGCG PLCG1 ACAT2 GNPDA2 CSAD CYP3A5 CXCL11 DMGDH MGLL CYB5R2 CD27 MMRN2 AKR1B1 TAP1 PTEN CIITA CA4 GRHPR TST PDHB ALOX15B IKZF4 GK CA14 SMPD4 GUCY2F RETSAT AMY1C FXN HYI CTSG AMPD3 LDHC DHRS4 MBOAT1 MCEE PLA2G5 BCAT1 PLA2G2C ADCY8 GUSB CYP2U1 CYP2D7 IL4 ALDH5A1 HSD11B1 PLA2G2A AMY1B UROC1 MAT2B ENPP4 NADSYN1 PCYT1B HPD FBP1 ACSM6 PIK3C2A BPNT1 PDCD1LG2 AGMAT STAT4 PRIM2 RDH12 GAD1 GLUL HADHA DTYMK MTMR7 GSTM5 RRM2B CD86 IMPDH1 CYB5R4 LIPT2 FMO1 CCL7 PLPP4 CHDH NOS1 TYMP IL13 NEU4 NMRK2 OXSM PKM PISD PLA2G10 PFAS UGT2B11 G6PC2 ADPRM PNPO GUCY1B1 CCR10 KYNU NMNAT2 GPX4 SACM1L NUDT2 GK2 GMPPB IL1B CHAC1 GUCY1A1 PI4K2B GNMT UGT8 PDE7A CYBB LIPG ASAH1 AK5 ACER1 PDCD1 NT5C1B-RDH14 KIR2DL4 GOT2 NMNAT1 GAMT CCL3 ACMSD INPPL1 PFKFB1 CXCL9 ALDH3A2 ADCY1 PIP5K1A POLR2J PDE6H CCR4 TMEM86B CXCL8 AMY1A GCDH APIP PAPSS2 SGMS2 ALPL PLA2G4B HKDC1 HAVCR2 ANPEP POLR2G AK4 AGPAT3 HOGA1 EARS2 DGKG OCRL PLA2G12B CYP2D6 ADCY2 CA2 CYP2A13 NLRC5 GPCPD1 BLVRA PDE1A DAO ACER3 TREH AMY2A HMOX1 ADI1 GNPDA1 PNPLA3 MPST MARS2 SEPHS2 INPP5E CDH5 PTGDS VCAM1 ETHE1 PDE9A TKFC NANP GNLY ADCY10 B2M MTMR4 LTC4S PC MGST3 CYP4F3 CTPS2 PDE3B CYP1A2 GZMK ENPP6 PIK3C3 TXNRD3 HLA-DMA ALAS2 CA13 ALOX5 GCLC CYP2C18 PDXP DNMT3B FCRL5 CYP3A7-CYP3A51P PNMT PIK3CG CYP3A4 AOC3 DGKD POLE2 TDO2 KHK CCR2 RDH8 HLA-DPA1 MOGAT1 GFPT1 UCK1 PLCB2 FCGR3B DGKK AGPS AKR1B10 GAL3ST1 ARG1 ADCY3 PLA2G4A LDHAL6A POLR3H PEMT FAH RDH16 MIF TK1 ENTPD2 POLR1E CCL4 KLRK1 PYCR2 ALAS1 NUDT12 TPH2 POLR3G GBA3 GSTM2 MGAM POLR3B POLR1H UGT2A2 BST1 UCKL1 POLR2A UAP1L1 RRM1 KDR LYPLA1 MAT2A TNFRSF17 NMNAT3 CARNS1 PRPS1L1 NNT DEGS1 CMKLR1 CTLA4 EOMES PDE11A PDE6G B4GALT1 HPGDS LPCAT2 CKMT1A MTMR1 CDIPT CYP26A1 ODC1 ADH7 DNMT1 AK1 PNLIPRP3 GUCY2C HLA-DQB1 CYP2F1 RIMKLA ALDH9A1 LCT HK3 FGFBP2 AKR1A1 TAP2 BPGM LDHB DCTD LAG3 CA5A CBS PI4K2A B4GALT6 SRR FMO3 CYP26C1 CTPS1 PRF1 ITPKB GART PTGS1 ITPA DGAT2 GBA2 PMM1 LPIN1 CDS2 SELENOI UGT2B28 PIK3C2G HLA-B ALDOA GSTT2B SHMT2 DPYD PGM1 GZMB SMS TNF POLR2E FLAD1 CD40LG SUCLA2 AACS ETNK1 HLA-DQA1 ME1 GYG2 CD79A SPTLC3 CA1 POLR2F CES1 NADK2 TXNDC12 PIK3CB ENPP2 SGPL1 UAP1 CYP4F2 MS4A1 ALDH1A3 GCSH OGDHL IL21 HMGCS2 HSD17B6 INMT PCCB MPI UPP1 PNPLA2 TIGIT PLCB4 CD83 PFKFB2 FHIT FPGT CS CXCL2 CDO1 CA5B GPAT3 NANS OXCT1 ENOSF1 SCLY PIP5K1C NT5M CHIA GCAT PAX5 ACSM3 CD274 PIK3CD CHAT PHGDH NMRK1 ME3 NPL POLR2J3 IRF5 ABAT BPNT2 CA12 PGAM4 CX3CL1 CD244 CYP2B6 ACSM1 GCK DDO PCYT1A ASPNAT CYP1B1 CD79B NFS1 CKM HCCS DCT TPO GPX6 POLD3 AMDHD1 KLRF1 NEU2 PIP5K1B RDH10 ALDOB PSAT1 GSTK1 PLCB3 PAICS GGT5 POLR3GL GDPD1 PTGES3 ACO1 ACYP1 ENTPD4 CYP27C1 DHODH AK7 PFKFB4 LPL RRM2 UGT1A3 FCSK PLCD1 RFK SEPSECS XCL1 PNPLA7 PLA2G4D PTDSS1 MTMR6 CRLS1 PLCD4 OGDH BTLA PGAM2 ME2 AKR7A3 POLR3A LRAT L2HGDH IKZF2 RGN ASPA ICOSLG AFMID CA9 GUCY2D ETNK2 ADK PLD3 LPIN3 FBP2 SPHK2 ADH1A ALDH3A1 CYP2C9 TNFRSF9 PDE6B GGT6 FECH SGPP1 TXNRD1 PIP4K2A CXCL5 DGKE GANC CERS3 POLR2H GPT2 CYP2J2 CD28 HEXA MAOB ACP1 INPP5B LDHA ACSS3 POLR3D IL12A SQOR TNFRSF4 GSTZ1 IPPK PRXL2B SGPP2 CHPT1 PGAM1 PLA2G1B CSF3 PI4KA FMO2 NAGK GMPR PSPH FH GAD2 DCK ALDH1A1 DGAT1 CXCL10 LALBA AOC2 PHOSPHO1 NCR1 QPRT CTH VSIR MPO GLO1 POLR2L PIP5KL1 MSR1 UMPS IDO2
Column: 12672_2025_2428_MOESM1_ESM.xlsx-Supplementary_Table_1-Unnamed_1

Paper: PMC12214063
